Source: Rummagene, which extracts columns of genes from supplementary tables. Genes are given as human symbols even where the study used another organism, and not in the table's order.

Genes (10): BCL2, ESR1, GSK3B, IGF1R, MET, MMP9, PIK3CA, PIK3CB, PPARG, SRC
Column: 41598_2025_Article_19931.nxml-Table_1-Gene

Paper: PMC12528464
